Paper: PMC11615058
Source: Rummagene, which extracts columns of genes from supplementary tables. Genes are given as human symbols even where the study used another organism, and not in the table's order.

Column: Table1.XLSX-Table_S4-Table_S4_DEGs_detected
Genes (1210): AAMP ABAT ABCA8 ABCC1 ABCD4 ABLIM1 ABR ACAA2 ACAN ACOT7 ACOX2 ACSM1 ACSM3 ACSM4 ACTA1 ACTG2 ACTN2 ADAM12 ADAMTS9 ADGRG1 ADGRV1 ADIRF ADPRS ADRM1 AGAP3 AGPAT4 AHSA1 AKAP1 AKIRIN1 AKR1B1 AKR1C3 AKR1E2 ALAS1 ALDH18A1 ALDH1L2 ALKAL2 ALKBH5 AMHR2 AMIGO2 AMOTL2 ANGPTL4 ANKRD1 ANKRD13A ANKRD18B ANKRD40CL ANKRD55 ANKZF1 ANTXR1 ANXA6 AOPEP AP1G2 AP4M1 APBB1 APCDD1L APEX1 APOBEC3B AREG ARHGAP9 ARHGEF40 ARHGEF6 ARIH2 ARL4C ARL5B ARMC9 ARNT2 ARPC1B ARPP21 ARRDC3 ARRDC4 ARSJ ASB1 ASF1A ASS1 ASXL1 ATG101 ATP13A4 ATP5F1E ATP5PF ATPAF2 AURKB AVIL AXL B2M B3GNT7 B4GALT5 BABAM1 BAG1 BAP1 BAX BCL11A BEND5 BGN BHLHE40 BID BIN3 BIRC5 BLOC1S4 BMERB1 BMP3 BOC BPHL BRD4 BRD8 BTG2 BUB1 BZW2 C11orf91 C11orf96 C12orf71 C1QTNF1 C1QTNF7 C1orf141 C1orf198 C20orf96 C8orf33 C9orf152 C9orf153 CA3 CACNB3 CALB2 CALD1 CAMK2B CAP2 CAPN2 CAPZB CASP6 CAV1 CAV2 CAVIN1 CBX6 CCAR2 CCDC150 CCDC152 CCDC34 CCDC50 CCDC74A CCDC85B CCKBR CCM2 CCN1 CCN2 CCN4 CCN5 CCNB1 CCNB1IP1 CCNB2 CCND2 CCNQ CD200 CD24 CD37 CD44 CDC20 CDC37 CDC45 CDCA3 CDCA4 CDCA7L CDCA8 CDH13 CDH2 CDIPT CDK1 CDK5 CDK5RAP2 CDKN3 CDO1 CEACAM21 CEBPD CELA2A CENATAC CENPA CENPF CENPH CENPM CENPS CEP135 CEP15 CEP55 CERS4 CFAP210 CFH CHCHD6 CHD4 CHID1 CHRNA6 CHTF18 CHTF8 CIART CIB2 CIB4 CIDEC CITED1 CKB CKS1B CLEC4M CLIP3 CLTA CMAS CMTM6 CNN3 CNNM2 CNPY3 CNTROB COBLL1 COL18A1 COL1A1 COL1A2 COL3A1 COL4A1 COL4A2 COL6A3 COL9A1 COMMD4 COMMD5 COMT COTL1 COX17 CPM CPNE1 CPNE2 CPSF1 CPSF4 CPXM1 CRABP1 CRHBP CRIM1 CRIP2 CRIPTO CRTAP CRYBG1 CRYGD CSDC2 CSRNP1 CSRP1 CSRP2 CST2 CST9L CTDSP2 CTHRC1 CTIF CTSA CTSK CTSL CTSV CTTN CWF19L2 CXCL1 CXCL2 CXCL3 CXCL6 CXCL8 CYB561A3 CYB5D1 CYFIP2 CYP4F12 DAAM1 DACT1 DAG1 DAP DAPK1 DBI DCAF12 DCAF8L2 DCLK1 DCN DCP1A DCTPP1 DCUN1D5 DDAH1 DDHD1 DDIT4L DDX39A DDX55 DENND2B DEPTOR DERPC DESI2 DGCR6L DGKD DHCR24 DHFR DHPS DHRS3 DHRS4 DHRSX DIAPH1 DIAPH3 DIRAS3 DISC1 DIXDC1 DLGAP5 DMKN DOCK10 DOK5 DPF3 DPH5 DPYD DPYSL2 DSE DSP DTNA DUOXA2 DUSP1 DUSP14 DUSP2 DYNAP DYNC2I2 E2F3 EBF4 EBPL ECHDC3 ECSIT EDIL3 EDN1 EDNRB EEF1D EEF1G EEF2 EFCAB13 EFCAB5 EFEMP2 EFNA4 EGR1 EGR3 EGR4 EIF2D EIF3G EIF4A1 EIF4A3 EIF4B EIF4H ELAC2 ELOVL1 EMILIN2 ENC1 ENO1 ENO2 ENO3 ENTREP2 EPB41L1 EPDR1 EPS8 EPYC ERI2 ERVMER34-1 ESR2 ETNK2 EXT1 EZH2 F2R F2RL1 F3 F5 FABP6 FADD FAHD2A FAHD2B FAM216B FAM241B FAM78A FANCD2 FBLN2 FBXL15 FBXO21 FBXW11 FDXR FEZ1 FEZ2 FGF1 FHL2 FKBP11 FKBP4 FKBP9 FLNA FLYWCH1 FN1 FOS FOXM1 FOXP1 FOXP2 FPGT FRMD4B FRMD5 FRY FSCN1 FXYD6 FYRD1 FZD4 GAB2 GABARAPL1 GABRA5 GAD1 GADD45B GADD45G GANAB GAP43 GARNL3 GAS6 GASK1B GATA4 GATD3 GATM GCG GDNF GEM GHRL GINS3 GIT2 GJA1 GJA5 GLA GLB1L2 GLDN GLIPR2 GLRA2 GMDS GMPR GNB1 GNG4 GNL1 GOLPH3L GOT2 GPAT3 GPAT4 GPCPD1 GPR63 GPX3 GPX4 GPX7 GREB1 GSDMB GSDMD GSTM1 GSTM3 GSTP1 GSTT2B GTF2H4 GTF2I GTF3C6 GTPBP8 GYPC H2AC6 H2AJ H2BW2 H3-3A H4C3 HACD3 HADH HAGH HAPLN1 HAUS4 HDAC3 HDAC5 HDGF HDHD3 HDLBP HEG1 HERC1 HES1 HILPDA HJURP HK1 HMCN1 HMGA1 HMGA2 HMGB1 HMGB2 HMGB3 HMGCS1 HMGN5 HMMR HMOX1 HNRNPAB HNRNPUL1 HOMER3 HOPX HOXD10 HOXD11 HPGD HS1BP3 HS3ST3A1 HS6ST1 HSD11B1 HSD17B1 HSD3B2 HSP90AA1 HSPA4 HTRA1 HYAL2 HYPK ID1 ID3 IDH2 IDI1 IER3 IFI27L1 IFI35 IFITM1 IGFBP1 IGFBP3 IGFBP5 IGFBP7 IGSF3 IL11RA IL17RA IL17RB IL1R2 ILDR2 ILRUN IMP3 IMPDH2 ING4 INHBA INHBB INO80C INSIG1 INSIG2 INTS1 IP6K2 IRAK3 IRF1 IRF2BP2 IRF8 ISG20 ISM1 ISOC2 ISYNA1 ITGB3 ITGB5 ITM2A ITPRIP IVNS1ABP JPT1 JUNB JUP KARS1 KCNC4 KCNIP4 KCNJ16 KCNQ2 KCTD6 KDM1A KDM6B KHDRBS1 KIAA0232 KIF13B KIF23 KLF6 KLF7 KLHDC3 KLHDC8A KLHDC8B KLHL6 KLK1 KLK3 KLRK1 KNSTRN KRT18 KRT6A KRT8 KRTAP11-1 LAMC3 LAPTM4A LAPTM4B LARGE2 LASP1 LAYN LBH LGALS1 LGALS3BP LHCGR LIF LIMS1 LIMS2 LMBR1L LMNA LOC102724428 LOC102724594 LOC122455342 LOC728392 LOC730098 LONP1 LOXL1 LRAT LRATD2 LRIG3 LRRC2 LRRC8C LRRTM3 LTBP4 LUM LUZP1 LXN LY6E LYSMD2 LZTS2 MACROH2A1 MACROH2A2 MAD2L1 MAF1 MAGED2 MAGED4B MALL MANBAL MAOB MAP2K1 MAP2K3 MARCHF2 MARCHF3 MARCHF5 MARCKS MARCKSL1 MASP1 MAT2B MATN2 MBD2 MCL1 MCM4 MCM5 MCM7 MDH1 MDH2 MDK ME3 MED13L MEST METTL17 METTL9 MEX3B MFAP2 MFAP3L MGAT1 MGAT4B MGP MGST1 MGST3 MIDEAS MIS18A MKI67 MLLT11 MLLT3 MMD MMP11 MOBP MRAP MRAP2 MRAS MRFAP1 MRM3 MRO MRPL15 MRPL38 MRPS30 MSANTD3 MSMO1 MSR1 MST1 MT1A MT1E MT1M MT1X MT2A MT3 MTCH1 MTFP1 MTUS1 MXI1 MYBL2 MYC MYH11 MYH9 MYL7 MYO10 MYO19 MYO5B MYZAP NAP1L1 NARF NASP NAV2 NBEA NBPF10 NBPF14 NBPF19 NBPF26 NCAPD2 NCAPD3 NCAPH NDC80 NDP NDRG2 NDUFS2 NDUFV1 NECAB2 NEIL1 NEK2 NELFE NELL2 NEURL1 NEXN NFATC4 NFE2L2 NFIC NFKBIA NFKBIZ NFRKB NHSL3 NIT2 NKAIN1 NME1-NME2 NME9 NMRAL1 NNAT NOB1 NOC4L NOD1 NOL6 NONO NOP53 NOSTRIN NOTCH2 NOTCH2NLA NOX4 NPIPA5 NPIPA7 NPM3 NPPB NPSR1 NR2F1 NR4A1 NRG4 NRIP1 NRM NRP2 NSD2 NSFL1C NT5C3A NT5DC2 NTN4 NTS NUBP2 NUP188 NUP210 NUSAP1 NXF1 NXT1 OAT OAZ2 ODF2 OLA1 OPN3 ORC2 OSBPL1A OXCT1 P3H2 PABPC1 PABPN1 PACC1 PACS1 PAK3 PALLD PALM2AKAP2 PARP12 PAWR PBK PCBP2 PCDH19 PCED1B PCLAF PCSK5 PDE7B PDK4 PDLIM3 PEG10 PEMT PEPD PFKFB3 PFN2 PGA4 PGD PGM1 PHACTR2 PHC2 PHEX PHKG2 PHLDB1 PIERCE1 PIEZO2 PIGU PIM1 PIMREG PIN4 PISD PKP2 PLA2G2A PLA2G2C PLA2G4A PLAT PLAUR PLEKHB1 PLEKHG2 PLEKHJ1 PLEKHO1 PLK3 PLK4 PLN PLTP PLXNC1 PMEPA1 POLD1 POLE3 POLR1H POLR2B POLR3D POM121 POPDC2 PPFIBP1 PPP1CA PPP1R12B PPP1R13L PPP1R14C PPP1R1A PPP4R4 PPT2 PRB1 PRC1 PRDM1 PRDM15 PRKD1 PRKX PRMT1 PROCR PRORP PRPF40A PRR15 PRSS23 PRSS35 PRUNE2 PSMC3 PSMD2 PSTPIP2 PTGER2 PTGES PTGIS PTGS2 PTHLH PTMA PTPRF PWWP3A PXDC1 PYCARD QARS1 QTRT1 RAB11FIP4 RAB11FIP5 RAB31 RAD51 RAD54L RAD9A RAI14 RALB RALGAPA2 RALGDS RAMP1 RANGAP1 RAP2B RARRES1 RASL11B RBFOX2 RBM38 RBMX RBPJ RBX1 RCC2 RDH10 REEP6 REP15 RERE REXO5 RGS2 RGS20 RGS5 RHBDF1 RHEX RHOBTB1 RHOBTB3 RHOG RHOT2 RIC8A RIIAD1 RIMS2 RIN2 RNASE1 RNASE2 RNASEH2A RNF114 RNF123 RNF24 RNF25 RNF8 RNPS1 RPA1 RPL10 RPL12 RPL27A RPL3 RPL36AL RPL7A RPLP0 RPLP1 RPLP2 RPS12 RPS18 RPS2 RPS23 RPS3 RPS9 RPSA RRAD RRAS2 RRP7A RTN3 RTN4IP1 RUVBL2 RYR2 SAFB2 SAT1 SC5D SCPEP1 SDE2 SDHC SEC14L1 SEC62 SELENOP SEMA6A SERF1B SERINC5 SERPINA1 SERPINA3 SERPINE1 SERPINE2 SERPINF1 SERPINH1 SERTAD1 SERTAD4 SET SF3A1 SF3B3 SFRP1 SFRP4 SFXN5 SGIP1 SGK1 SGO1 SIDT2 SIGLEC11 SIK1 SINHCAF SIPA1 SLC10A7 SLC16A1 SLC1A4 SLC20A2 SLC25A14 SLC25A37 SLC25A38 SLC25A5 SLC25A6 SLC28A3 SLC29A1 SLC2A1 SLC35B2 SLC35F2 SLC35F6 SLC36A1 SLC37A4 SLC39A1 SLC40A1 SLC44A5 SLC61A1 SLITRK4 SLX9 SMAD1 SMAD3 SMAD7 SMARCA1 SMARCC1 SMARCD2 SMARCD3 SMC4 SMIM1 SMIM9 SMOC2 SMS SNAI2 SNRNP200 SNRPB SNTG2 SNURF SNX8 SNX9 SORBS1 SORBS2 SOWAHC SOX4 SPAG5 SPARCL1 SPATA13 SPATS2 SPC25 SPCS2 SPDL1 SPECC1 SPINK1 SPINT2 SPOCK2 SPP1 SPRR2B SPRR2E SPRR2F SPRY2 SPSB3 SQLE SQSTM1 SRGN SRPX SRRM2 SRSF9 SSBP2 SSRP1 SSX2IP ST3GAL4 ST6GALNAC2 STAMBPL1 STARD3NL STIMATE STK17B STK38L STMN1 STMN3 STOML2 SULT1A3 SULT1C4 SUPT4H1 SUSD3 SUSD4 SYNE2 SYNGR2 SYNJ2 SYNPO2 SYT1 SYTL5 TAC3 TAGLN TAGLN2 TAPBPL TAX1BP3 TBC1D4 TBCC TBXAS1 TCEA3 TCEAL5 TCF21 TCF4 TDP1 TDRD9 TECRL TEX30 TFEC TFPI TGFB1I1 TGIF1 TGIF2 THBS1 THEM5 THG1L THOC3 THOC6 THUMPD1 TIFA TIMP1 TIMP3 TINAGL1 TK1 TKFC TKT TLE3 TLE5 TM4SF1 TM7SF2 TMBIM6 TMED9 TMEM106C TMEM160 TMEM215 TMEM35A TMEM39B TMEM98 TMSB15A TMSB4X TMX4 TNFAIP6 TNFRSF12A TNFSF4 TNIK TNIP1 TNNI3 TOP2A TOR3A TP53 TP53I13 TP53I3 TPD52 TPPP3 TPST2 TPX2 TRAK1 TRIB1 TRIM28 TRIM47 TRIM51 TRMT44 TRMU TSKU TSPAN13 TSPAN6 TSPAN7 TST TTC8 TTYH1 TUBA1B TUBA1C TUBA4A TUBB TUBB3 TUBB4B TUBG1 TVP23A TWF2 TXNIP TXNRD1 TYMS TYRP1 U2AF1 UBAC1 UBAP1 UBASH3B UBE2C UBE2D1 UBE2E2 UBE2I UBE2J2 UBE2T UBFD1 UBQLN1 UBXN1 UBXN8 UCHL1 UCK2 UGCG UGP2 UIMC1 UNG UPP1 UQCRC1 USP22 USP44 USP7 UTRN VASH1 VCAN VCL VIM VIT VOPP1 VPS26B WDFY1 WDR18 WDR45B WDR6 WEE1 WFS1 WIPF3 WIPI2 WLS YARS2 YBX3 YPEL3 ZBED1 ZDHHC11B ZEB1 ZFP36L2 ZFPM2 ZFR ZMIZ1 ZNF189 ZNF24 ZNF260 ZNF275 ZNF3 ZNF358 ZNF395 ZNF410 ZNF516 ZNF530 ZNF695 ZNF749 ZNF821 ZWINT

Column: Table1.XLSX-Table_S4-Unnamed_1
Genes (1212): AAMP ABAT ABCA8 ABCC1 ABCD4 ABLIM1 ABR ACAA2 ACAN ACOT7 ACOX2 ACSM1 ACSM3 ACSM4 ACTA1 ACTG2 ACTN2 ADAM12 ADAMTS9 ADGRG1 ADGRV1 ADIRF ADPRS ADRM1 AGAP3 AGPAT4 AHSA1 AKAP1 AKIRIN1 AKR1B1 AKR1C3 AKR1E2 ALAS1 ALDH18A1 ALDH1L2 ALKAL2 ALKBH5 AMHR2 AMIGO2 AMOTL2 ANGPTL4 ANKRD1 ANKRD13A ANKRD18B ANKRD40CL ANKRD55 ANKZF1 ANTXR1 ANXA6 AOPEP AP1G2 AP4M1 APBB1 APCDD1L APEX1 APOBEC3B AREG ARHGAP9 ARHGEF40 ARHGEF6 ARIH2 ARL4C ARL5B ARMC9 ARNT2 ARPC1B ARPP21 ARRDC3 ARRDC4 ARSJ ASB1 ASF1A ASS1 ASXL1 ATG101 ATP13A4 ATP5F1E ATP5PF ATPAF2 AURKB AVIL AXL B2M B3GNT7 B4GALT5 BABAM1 BAG1 BAP1 BAX BCL11A BEND5 BGN BHLHE40 BID BIN3 BIRC5 BLOC1S4 BMERB1 BMP3 BOC BPHL BRD4 BRD8 BTG2 BUB1 BZW2 C11orf91 C11orf96 C12orf71 C1QTNF1 C1QTNF7 C1orf141 C1orf198 C20orf96 C8orf33 C9orf152 C9orf153 CA3 CACNB3 CALB2 CALD1 CAMK2B CAP2 CAPN2 CAPZB CASP6 CAV1 CAV2 CAVIN1 CBX6 CCAR2 CCDC150 CCDC152 CCDC34 CCDC50 CCDC74A CCDC85B CCKBR CCM2 CCN1 CCN2 CCN4 CCN5 CCNB1 CCNB1IP1 CCNB2 CCND2 CCNQ CD200 CD24 CD37 CD44 CDC20 CDC37 CDC45 CDCA3 CDCA4 CDCA7L CDCA8 CDH13 CDH2 CDIPT CDK1 CDK5 CDK5RAP2 CDKN3 CDO1 CEACAM21 CEBPD CELA2A CENATAC CENPA CENPF CENPH CENPM CENPS CEP135 CEP15 CEP55 CERS4 CFAP210 CFH CHCHD6 CHD4 CHID1 CHRNA6 CHTF18 CHTF8 CIART CIB2 CIB4 CIDEC CITED1 CKB CKS1B CLEC4M CLIP3 CLTA CMAS CMTM6 CNN3 CNNM2 CNPY3 CNTROB COBLL1 COL18A1 COL1A1 COL1A2 COL3A1 COL4A1 COL4A2 COL6A3 COL9A1 COMMD4 COMMD5 COMT COTL1 COX17 CPM CPNE1 CPNE2 CPSF1 CPSF4 CPXM1 CRABP1 CRHBP CRIM1 CRIP2 CRIPTO CRTAP CRYBG1 CRYGD CSDC2 CSRNP1 CSRP1 CSRP2 CST2 CST9L CTDSP2 CTHRC1 CTIF CTSA CTSK CTSL CTSV CTTN CWF19L2 CXCL1 CXCL2 CXCL3 CXCL6 CXCL8 CYB561A3 CYB5D1 CYFIP2 CYP4F12 DAAM1 DACT1 DAG1 DAP DAPK1 DBI DCAF12 DCAF8L2 DCLK1 DCN DCP1A DCTPP1 DCUN1D5 DDAH1 DDHD1 DDIT4L DDX39A DDX55 DENND2B DEPTOR DERPC DESI2 DGCR6L DGKD DHCR24 DHFR DHPS DHRS3 DHRS4 DHRSX DIAPH1 DIAPH3 DIRAS3 DISC1 DIXDC1 DLGAP5 DMKN DOCK10 DOK5 DPF3 DPH5 DPYD DPYSL2 DSE DSP DTNA DUOXA2 DUSP1 DUSP14 DUSP2 DYNAP DYNC2I2 E2F3 EBF4 EBPL ECHDC3 ECSIT EDIL3 EDN1 EDNRB EEF1D EEF1G EEF2 EFCAB13 EFCAB5 EFEMP2 EFNA4 EGR1 EGR3 EGR4 EIF2D EIF3G EIF4A1 EIF4A3 EIF4B EIF4H ELAC2 ELOVL1 EMILIN2 ENC1 ENO1 ENO2 ENO3 ENTREP2 EPB41L1 EPDR1 EPS8 EPYC ERI2 ERVMER34-1 ESR2 ETNK2 EXT1 EZH2 F2R F2RL1 F3 F5 FABP6 FADD FAHD2A FAHD2B FAM216B FAM241B FAM78A FANCD2 FBLN2 FBXL15 FBXO21 FBXW11 FDXR FEZ1 FEZ2 FGF1 FHL2 FKBP11 FKBP4 FKBP9 FLNA FLYWCH1 FN1 FOS FOXM1 FOXP1 FOXP2 FPGT FRMD4B FRMD5 FRY FSCN1 FXYD6 FYRD1 FZD4 GAB2 GABARAPL1 GABRA5 GAD1 GADD45B GADD45G GANAB GAP43 GARNL3 GAS6 GASK1B GATA4 GATD3 GATM GCG GDNF GEM GHRL GINS3 GIT2 GJA1 GJA5 GLA GLB1L2 GLDN GLIPR2 GLRA2 GMDS GMPR GNB1 GNG4 GNL1 GOLPH3L GOT2 GPAT3 GPAT4 GPCPD1 GPR63 GPX3 GPX4 GPX7 GREB1 GSDMB GSDMD GSTM1 GSTM3 GSTP1 GSTT2B GTF2H4 GTF2I GTF3C6 GTPBP8 GYPC H2AC19 H2AC6 H2AJ H2BW2 H3-3A H4C3 HACD3 HADH HAGH HAPLN1 HAUS4 HDAC3 HDAC5 HDGF HDHD3 HDLBP HEG1 HERC1 HES1 HILPDA HJURP HK1 HMCN1 HMGA1 HMGA2 HMGB1 HMGB2 HMGB3 HMGCS1 HMGN5 HMMR HMOX1 HNRNPAB HNRNPUL1 HOMER3 HOPX HOXD10 HOXD11 HPGD HS1BP3 HS3ST3A1 HS6ST1 HSD11B1 HSD17B1 HSD3B2 HSP90AA1 HSPA4 HTRA1 HYAL2 HYPK ID1 ID3 IDH2 IDI1 IER3 IFI27L1 IFI35 IFITM1 IGFBP1 IGFBP3 IGFBP5 IGFBP7 IGSF3 IL11RA IL17RA IL17RB IL1R2 ILDR2 ILRUN IMP3 IMPDH2 ING4 INHBA INHBB INO80C INSIG1 INSIG2 INTS1 IP6K2 IRAK3 IRF1 IRF2BP2 IRF8 ISG20 ISM1 ISOC2 ISYNA1 ITGB3 ITGB5 ITM2A ITPRIP IVNS1ABP JPT1 JUNB JUP KARS1 KCNC4 KCNIP4 KCNJ16 KCNQ2 KCTD6 KDM1A KDM6B KHDRBS1 KIAA0232 KIF13B KIF23 KLF6 KLF7 KLHDC3 KLHDC8A KLHDC8B KLHL6 KLK1 KLK3 KLRC4-KLRK1 KLRK1 KNSTRN KRT18 KRT6A KRT8 KRTAP11-1 LAMC3 LAPTM4A LAPTM4B LARGE2 LASP1 LAYN LBH LGALS1 LGALS3BP LHCGR LIF LIMS1 LIMS2 LMBR1L LMNA LOC102724594 LONP1 LOXL1 LRAT LRATD2 LRIG3 LRRC2 LRRC8C LRRTM3 LTBP4 LUM LUZP1 LXN LY6E LYSMD2 LZTS2 MACROH2A1 MACROH2A2 MAD2L1 MAF1 MAGED2 MAGED4B MALL MANBAL MAOB MAP2K1 MAP2K3 MARCHF2 MARCHF3 MARCHF5 MARCKS MARCKSL1 MASP1 MAT2B MATN2 MBD2 MCL1 MCM4 MCM5 MCM7 MDH1 MDH2 MDK ME3 MED13L MEST METTL17 METTL9 MEX3B MFAP2 MFAP3L MGAT1 MGAT4B MGP MGST1 MGST3 MIDEAS MIS18A MKI67 MLLT11 MLLT3 MMD MMP11 MOBP MRAP MRAP2 MRAS MRFAP1 MRM3 MRO MRPL15 MRPL38 MRPS30 MSANTD3 MSANTD3-TMEFF1 MSMO1 MSR1 MST1 MT-CYB MT-ND3 MT1A MT1E MT1M MT1X MT2A MT3 MTCH1 MTFP1 MTUS1 MXI1 MYBL2 MYC MYH11 MYH9 MYL7 MYO10 MYO19 MYO5B MYZAP NAP1L1 NARF NASP NAV2 NBEA NBL1 NBPF10 NBPF14 NBPF19 NBPF26 NCAPD2 NCAPD3 NCAPH NDC80 NDP NDRG2 NDUFS2 NDUFV1 NECAB2 NEIL1 NEK2 NELFE NELL2 NEURL1 NEXN NFATC4 NFE2L2 NFIC NFKBIA NFKBIZ NFRKB NHSL3 NIT2 NKAIN1 NME1-NME2 NME9 NMRAL1 NNAT NOB1 NOC4L NOD1 NOL6 NONO NOP53 NOSTRIN NOTCH2 NOTCH2NLA NOX4 NPIPA5 NPIPA7 NPM3 NPPB NPSR1 NR2F1 NR4A1 NRG4 NRIP1 NRM NRP2 NSD2 NSFL1C NT5C3A NT5DC2 NTN4 NTS NUBP2 NUP188 NUP210 NUSAP1 NXF1 NXT1 OAT OAZ2 ODF2 OLA1 OPN3 ORC2 OSBPL1A OXCT1 P3H2 PABPC1 PABPN1 PACC1 PACS1 PAK3 PALLD PALM2AKAP2 PARP12 PAWR PBK PCBP2 PCDH19 PCED1B PCLAF PCSK5 PDE7B PDK4 PDLIM3 PEG10 PEMT PEPD PFKFB3 PFN2 PGA4 PGD PGM1 PHACTR2 PHC2 PHEX PHKG2 PHLDB1 PIERCE1 PIEZO2 PIGU PIM1 PIMREG PIN4 PISD PKP2 PLA2G2A PLA2G2C PLA2G4A PLAT PLAUR PLEKHB1 PLEKHG2 PLEKHJ1 PLEKHO1 PLK3 PLK4 PLN PLTP PLXNC1 PMEPA1 POLD1 POLE3 POLR1H POLR2B POLR3D POM121 POPDC2 PPFIBP1 PPP1CA PPP1R12B PPP1R13L PPP1R14C PPP1R1A PPP4R4 PPT2 PRB1 PRC1 PRDM1 PRDM15 PRKD1 PRKX PRMT1 PROCR PRORP PRPF40A PRR15 PRSS23 PRSS35 PRUNE2 PSMC3 PSMD2 PSTPIP2 PTGER2 PTGES PTGIS PTGS2 PTHLH PTMA PTPRF PWWP3A PXDC1 PYCARD QARS1 QTRT1 RAB11FIP4 RAB11FIP5 RAB31 RAD51 RAD54L RAD9A RAI14 RALB RALGAPA2 RALGDS RAMP1 RANGAP1 RAP2B RARRES1 RASL11B RBFOX2 RBM38 RBMX RBPJ RBX1 RCC2 RDH10 REEP6 REP15 RERE REXO5 RGS2 RGS20 RGS5 RHBDF1 RHEX RHOBTB1 RHOBTB3 RHOG RHOT2 RIC8A RIIAD1 RIMS2 RIN2 RNASE1 RNASE2 RNASEH2A RNF114 RNF123 RNF24 RNF25 RNF8 RNPS1 RPA1 RPL10 RPL12 RPL27A RPL3 RPL36AL RPL7A RPLP0 RPLP1 RPLP2 RPS12 RPS18 RPS2 RPS23 RPS3 RPS9 RPSA RRAD RRAS2 RRP7A RTN3 RTN4IP1 RUVBL2 RYR2 SAFB2 SAT1 SC5D SCPEP1 SDE2 SDHC SEC14L1 SEC62 SELENOP SEMA6A SERF1B SERINC5 SERPINA1 SERPINA3 SERPINE1 SERPINE2 SERPINF1 SERPINH1 SERTAD1 SERTAD4 SET SF3A1 SF3B3 SFRP1 SFRP4 SFXN5 SGIP1 SGK1 SGO1 SIDT2 SIGLEC11 SIK1 SINHCAF SIPA1 SLC10A7 SLC16A1 SLC1A4 SLC20A2 SLC25A14 SLC25A37 SLC25A38 SLC25A5 SLC25A6 SLC28A3 SLC29A1 SLC2A1 SLC35B2 SLC35F2 SLC35F6 SLC36A1 SLC37A4 SLC39A1 SLC40A1 SLC44A5 SLC61A1 SLITRK4 SLX9 SMAD1 SMAD3 SMAD7 SMARCA1 SMARCC1 SMARCD2 SMARCD3 SMC4 SMIM1 SMIM9 SMOC2 SMS SNAI2 SNRNP200 SNRPB SNTG2 SNURF SNX8 SNX9 SORBS1 SORBS2 SOWAHC SOX4 SPAG5 SPARCL1 SPATA13 SPATS2 SPC25 SPCS2 SPDL1 SPECC1 SPINK1 SPINT2 SPOCK2 SPP1 SPRR2B SPRR2E SPRR2F SPRY2 SPSB3 SQLE SQSTM1 SRGN SRPX SRRM2 SRSF9 SSBP2 SSRP1 SSX2IP ST3GAL4 ST6GALNAC2 STAMBPL1 STARD3NL STIMATE STK17B STK38L STMN1 STMN3 STOML2 SULT1A3 SULT1C4 SUPT4H1 SUSD3 SUSD4 SYNE2 SYNGR2 SYNJ2 SYNPO2 SYT1 SYTL5 TAC3 TAGLN TAGLN2 TAPBPL TAX1BP3 TBC1D4 TBCC TBXAS1 TCEA3 TCEAL5 TCF21 TCF4 TDP1 TDRD9 TECRL TEX30 TFEC TFPI TGFB1I1 TGIF1 TGIF2 THBS1 THEM5 THG1L THOC3 THOC6 THUMPD1 TIFA TIMP1 TIMP3 TINAGL1 TK1 TKFC TKT TLE3 TLE5 TM4SF1 TM7SF2 TMBIM6 TMED9 TMEM106C TMEM160 TMEM215 TMEM35A TMEM39B TMEM98 TMSB15A TMSB4X TMX4 TNFAIP6 TNFRSF12A TNFSF4 TNIK TNIP1 TNNI3 TOP2A TOR3A TP53 TP53I13 TP53I3 TPD52 TPPP3 TPST2 TPX2 TRAK1 TRIB1 TRIM28 TRIM47 TRIM51 TRMT44 TRMU TSKU TSPAN13 TSPAN6 TSPAN7 TST TTC8 TTYH1 TUBA1B TUBA1C TUBA4A TUBB TUBB3 TUBB4B TUBG1 TVP23A TWF2 TXNIP TXNRD1 TYMS TYRP1 U2AF1 UBAC1 UBAP1 UBASH3B UBE2C UBE2D1 UBE2E2 UBE2I UBE2J2 UBE2T UBFD1 UBQLN1 UBXN1 UBXN8 UCHL1 UCK2 UGCG UGP2 UIMC1 UNG UPP1 UQCRC1 USP22 USP44 USP7 UTRN VASH1 VCAN VCL VIM VIT VOPP1 VPS26B WDFY1 WDR18 WDR45B WDR6 WEE1 WFS1 WIPF3 WIPI2 WLS YARS2 YBX3 YPEL3 ZBED1 ZDHHC11B ZEB1 ZFP36L2 ZFPM2 ZFR ZMIZ1 ZNF189 ZNF24 ZNF260 ZNF275 ZNF3 ZNF358 ZNF395 ZNF410 ZNF516 ZNF530 ZNF695 ZNF749 ZNF821 ZWINT
